Paper: PMC6161370
Gene lists read by software from the paper's tables and supplementary files (Rummagene). Names were converted to human gene symbols, whatever the organism studied; row order is not kept.

Column: mmc1.docx-0-Subfamily
Caption: 1.0843E-18 (Figure 1F). Other ETS transcription factors (ETV4 and ELF3) were also significantly overexpressed (**Supplemental Data 1**)  Supplemental Data 1mRNA expression of ETS transcription factors in 53 PTC samples and adjacent/contralateral normal tissues (TCGA)
Genes (9): ERF ERG ETV2 ETV4 ETV6 HNF4A NCBP3 SPDEF SPTBN1
